Source: Rummagene, which extracts columns of genes from supplementary tables. Genes are given as human symbols even where the study used another organism, and not in the table's order.

Genes (14): IL21, IL22, IL3, IL17A, IL17F, IL13, IL9, CSF2, IL5, IL31, IL4, IL2, IL10, IL6
Column: 41421_2021_352_MOESM4_ESM.xlsx-Fig_S1b-Supplementary_Table_S3_Detailed_p-values_Table_recapitulating_p-values_for_Supplementary_Fig_S1b; 41421_2021_352_MOESM4_ESM.xlsx-Fig_4b-Supplementary_Table_S3_Detailed_p-values_Table_recapitulating_p-values_for_Fig_4b; 41421_2021_352_MOESM4_ESM.xlsx-Fig_6b_cDC2-Supplementary_Table_S3_Detailed_p-values_Table_recapitulating_p-values_for_Fig_6b_cDC2; 41421_2021_352_MOESM4_ESM.xlsx-Fig_6b_MoDC-Supplementary_Table_S3_Detailed_p-values_Table_recapitulating_p-values_for_Fig_6b_MoDC
Caption: statistical significance of this context-dependency with a likelihood ratio test (Fig. 2a; Supplementary Fig. S**3**)  Supplementary Table S3

Genes (8): IL21, CSF2, IL2, IL10, IL22, IL6, IL13, IL3
Column: 41421_2021_352_MOESM4_ESM.xlsx-Fig_2c-Supplementary_Table_S3_Detailed_p-values_Table_recapitulating_p-values_for_Fig_2c
Caption: statistical significance of this context-dependency with a likelihood ratio test (Fig. 2a; Supplementary Fig. S**3**)  Supplementary Table S3

Paper: PMC8727669
